Source: Rummagene, which extracts columns of genes from supplementary tables. Genes are given as human symbols even where the study used another organism, and not in the table's order.

Genes (11): C2, C3, C12orf57, C4A, BBS9, C5, C7, C9, C6, SUPT20H, PLAC8
Column: v1.xml-Table_3-Constellation_ID

Paper: PMC13612051
